Paper: PMC8221296
Gene lists read by software from the paper's tables and supplementary files (Rummagene). Names were converted to human gene symbols, whatever the organism studied; row order is not kept.

Column: aging-13-203067-s003.xls-Sheet1-id; aging-13-203067-s003.xls-Sheet1-gene_name; aging-13-203067-s003.xls-Sheet2-source
Caption: FDR = 0 and “immune response” (gene count: 94; FDR = 0) (Figure 2, **Supplementary Table 3**)
Genes (33): FGF9, ADAM28, CCDC170, GPR174, SPIN3, GALNT8, BLNK, HPCAL4, TIGIT, KANK4, ZNF396, WFIKKN1, DSC2, H2BC9, TRIM9, RAET1E, TFEC, GALNTL6, BTC, CDS1, PPP1R1B, PLEKHH1, OPRD1, CD5, CRIPTO, RASGRP1, PYHIN1, GRAMD1B, GPR37, IL31RA, ITK, NBPF3, ACKR4

Column: aging-13-203067-s001.xlsx-Sheet1-Supplementary_Table_1_The_list_of_differentially_expressed_genes
Caption: of 424 DEGs were identified, including 271 up-regulated and 153 down-regulated genes (Figure 1A, **Supplementary Table 1**)
Genes (412): SHISA2, ACSS1, H2BC9, FAT3, PERM1, THRSP, PRKCB, F2R, CH25H, ABCG1, TFEC, KCNA6, AOAH, CLEC10A, CCL5, ZNF223, ACP5, H2AC14, ZNF396, EFEMP1, NOS1, ATP5F1D, KLB, MS4A2, CR1, TIGIT, MEST, H1-5, THBS4, ZFAND2A, COL22A1, PLAAT5, ID1, FRAS1, CREG1, OSBPL3, PTGFR, TRIM14, NCAM1, FMO3, SELE, CALML6, LEP, SLC38A3, CREB5, ADIPOQ, RNASE1, DSC2, CCL2, MYOZ3, KANK4, CXCL9, DDX11, ADAMTS18, CEBPA, PDE4B, TOP2A, CADM1, MLF1, IL10RA, MDM4, PTP4A3, SFRP4, ZNF750, TMEM132C, LILRB5, CD82, MARCHF1, SIRPA, MAP3K14, SLCO4A1, FAM174B, TIPE2, SFRP1, MAP6D1, PLA2G2A, SLC7A10, NQO1, CYBB, XPNPEP2, CSRP3, IGLL5, CTSL, CD163L1, CHL1, ASB18, LMO1, ADM, GPR37, MACIR, SERPINB1, ZNF736, BLNK, KLHL34, ANGPTL7, RAB40C, PIK3R2, SLC2A5, SNAI3, PPT1, VNN1, HBM, OSBP2, TPSB2, BMAL1, LOXL1, CCDC197, IRX3, GPRC5A, EPB42, FABP7, TXNRD1, DOCK2, NREP, LRRC14B, PDE11A, HPGDS, C4B, LGALS2, ZNF331, SLC14A1, PRKAG3, HNRNPH2, LIPE, IL6, AVPR1A, AKR1C1, RASGRP1, IL12RB2, FGFBP2, ITK, RASL10B, DTX1, RARRES2, CLDN5, PHOSPHO1, S100B, RFFL, HSPA1B, PPP1R1B, MS4A6A, HSPA6, DHRS7C, UBFD1, JCHAIN, TMT1B, ALDH3A2, LONRF3, FOLR2, PTPRCAP, RXRG, MRPL23, CXCL3, SLC37A2, WFIKKN1, LVRN, ASB14, CLEC3B, KRT31, TRARG1, MRC1, GPT2, COQ10A, ADORA2A, F13A1, THBS1, RTN1, MMP19, EGFL6, ARC, GRN, GRAP2, C1S, CST7, SLC39A14, FCGBP, PDGFD, SYK, C2, CKMT2, TRPV3, GPAM, HHIP, SLC4A1, GPX3, MMD, MAP2, SPIN3, FBN1, CHODL, CILP2, EEPD1, IER3, ADAMTS15, AQP4, KCNS3, MAN2B1, AKR1C2, GPR135, AGTRAP, ACKR4, E2F2, WDFY4, PLEK, ABCA1, SLPI, KLHL38, ARHGAP20, MYL3, KCNA7, CD248, C5AR1, LMCD1, CFAP107, SMOC1, PRKAR2B, VIPR2, TREML1, RND1, GABRE, PNP, CTSS, GPR174, NSF, ADAMTS9, NR4A3, EXTL1, E2F8, NYAP2, RENBP, PYHIN1, TLR8, DNAJB1, CNTNAP3C, SERPINB2, ADGRV1, ADAM28, TFPI2, NME1-NME2, ADAMTS4, ADSS1, IGSF1, STON2, CSRP1, RAB37, IL7R, EMB, GRPEL2, ADA2, PRR16, BCAT1, CP, WDR62, FDXR, RPE, MTURN, NAIP, DCUN1D4, CD4, SERPINE1, HSPH1, CPVL, ERCC5, C1QC, LGALSL, SCN9A, FCGR2B, LYVE1, MT1M, GALNT8, PCK1, OSBPL6, CSF3, CD5, ALB, SPHK1, MPEG1, IL18, ITGA2B, SPON1, C3, PALM, CDS1, STIMATE-MUSTN1, LGALS3BP, CMA1, LRP11, FSD2, STEAP3, NMRK2, ITGAM, TMEM176A, CIPC, ARPC5, BDH1, GLYAT, ITGB2, CYB561D2, COL11A2, SMIM41, IL33R, PLTP, MT1A, MASP1, TLR7, IGFN1, CCN4, FAM47E-STBD1, TRIM9, CALM1, H3C7, FBXO30, LRRC25, ASB12, HDAC4, PTGS1, DGAT2, ACTN3, PPP1R3A, MYOM3, BTC, MS4A4E, CPXM1, CA14, H3C11, MPV17L, KLF1, RAET1E, ACVR1C, KCNJ5, KERA, CSF1R, DLK1, C1QA, F2RL3, PXDNL, SLC25A4, AQP1, ARHGAP36, CITED2, PLEKHH1, CFB, CCDC80, ELN, HSP90AA1, PIK3AP1, RCAN2, SMCO1, EVI2A, SDC1, GOT1, CHMP1B, PPP1R3C, CCDC170, C3AR1, COL11A1, CXCL14, SLC6A6, PDPR, DUSP2, PLIN1, MPC1, MYH7B, SELPLG, ITGB6, HAUS2, NBPF3, IL31RA, NRBF2, TECRL, CIDEC, HLA-DMB, CD53, GAS2L2, AKR1C3, CISH, SRXN1, OPRD1, ZNF385A, ALPL, GALNTL6, PDE4C, TMEM107, CES1, C4A, SH2D1A, FOSL1, CLIC6, TRPM2, C1QB, TTF2, CHRNA1, ADAMTS8, TNMD, PGAM2, HPCAL4, CRIPTO, CD209, HLA-DQB1, GRAMD1B, C6, TGM2, TLR6, ABCB5, CHI3L2, CRACDL, PRKAR1A, PLBD1, LOC728743, FGF9, TMEM176B, HBD

Column: aging-13-203067-s001.xlsx-Sheet1-Unnamed_1
Caption: of 424 DEGs were identified, including 271 up-regulated and 153 down-regulated genes (Figure 1A, **Supplementary Table 1**)
Genes (410): RENBP, LRRC14B, OSBP2, THBS4, VNN1, ALB, MYL3, CREB5, AQP1, MPC1, CHI3L2, DHRS7C, C3, NRBF2, CALML6, PDGFD, CSRP3, PTGS1, GAS2L2, IL10RA, JCHAIN, H3C3, HSPA1B, PXDNL, TLR8, DUSP2, LVRN, CH25H, GPR37, FAM174B, KANK4, EFEMP1, PTPRCAP, KLHL38, OPRD1, CREG1, CPXM1, LGALSL, RND1, ADAMTS15, CRIPTO, GRAMD1B, RAET1E, PRR16, HAUS2, CHODL, CCDC170, BMAL1, PPP1R3C, ADAM28, CDS1, CCN4, FGFBP2, SFRP1, SLPI, AVPR1A, CLEC3B, KCNA7, PIK3R2, TMEM176B, STIMATE-MUSTN1, SELPLG, TFEC, ADAMTS18, EPB42, C5AR1, AOAH, CR1, H2BC9, MS4A2, ABCB5, RPE, PLA2G2A, RAB40C, LYVE1, CSF3, SLC2A5, DGAT2, CKMT2, LMO1, GRN, ITGB6, SLCO4A1, CXCL3, ARPC5, AKR1C1, NQO1, GABRE, C3AR1, EVI2A, FBN1, CFAP107, BLNK, ATP5F1D, OSBPL3, PLTP, MMP19, MS4A4E, MYOZ3, PRKAG3, SFRP4, NME1-NME2, ITK, SPHK1, SNAI3, CLDN5, H3C2, ARHGAP36, GPT2, MT1A, SHISA2, CCL2, CCDC197, LEP, SERPINE1, ZNF396, MACIR, F2RL3, C4B, EEPD1, C1S, FCGR2B, HLA-DQB1, PRKAR1A, BCAT1, DNAJB1, CES1, ANGPTL7, EXTL1, PLEKHH1, ASB14, ZNF736, KERA, ZNF117, ACKR4, TMEM132C, IL12RB2, FBXO30, HLA-DMB, AGTRAP, SPIN3, EGFL6, TPSB2, PCK1, CD5, MAN2B1, CYB561D2, IL33R, DCUN1D4, CEBPA, IL18, PTP4A3, IL31RA, GPRC5A, PRKCB, RASGRP1, FABP7, RFFL, FMO3, ACTN3, CD82, ADAMTS8, ITGAM, CIPC, NR4A3, LRRC25, THRSP, STEAP3, THBS1, CITED2, GALNTL6, LGALS2, TRPV3, KRT31, C4A, GLYAT, EMB, TREML1, CSRP1, GOT1, H3C11, IGSF1, RNASE1, OSBPL6, SLC14A1, TOP2A, S100B, CSF1R, PNP, FSD2, TIPE2, FRAS1, TIGIT, COQ10A, ZNF385A, IGFN1, DLK1, HSPA6, SLC6A6, HDAC4, HPCAL4, TFPI2, CALM1, TLR7, CFB, KLB, COL11A2, ASB12, CPVL, HSP90AA1, GPX3, F13A1, TRARG1, CMA1, SMCO1, IL7R, NSF, MTURN, F2R, ARC, PDE4B, IGLL5, ZNF750, DOCK2, PLAAT5, ADORA2A, MDM4, HBD, PYHIN1, MAP3K14, ADA2, PHOSPHO1, DDX11, AKR1C3, KLHL34, SERPINB1, TMT1B, SLC37A2, NAIP, CYBB, SPON1, GRAP2, PDPR, KLF1, ZFAND2A, CLIC6, CHRNA1, SMOC1, C1QB, BDH1, SELE, GPR174, NYAP2, CCDC80, CTSL, SYK, MPV17L, LGALS3BP, TTF2, PDE11A, MAP2, TMEM107, MYOM3, CRACDL, PPP1R3A, PLBD1, SLC38A3, CLEC10A, IL6, FDXR, BTC, CD163L1, COL22A1, KCNA6, SRXN1, E2F2, CISH, TMEM176A, RTN1, NREP, CD248, TRPM2, KCNJ5, HNRNPH2, VIPR2, SLC4A1, WFIKKN1, RCAN2, SERPINB2, CCL5, TECRL, HPGDS, NMRK2, SLC39A14, XPNPEP2, ADGRV1, SDC1, ZNF223, MRC1, COL11A1, PIK3AP1, ADAMTS4, GPR135, C6, FAT3, ZNF331, FCGBP, WDR62, RARRES2, PPT1, CIDEC, CILP2, DSC2, TNMD, FAM47E-STBD1, GRPEL2, CD53, GALNT8, ELN, CXCL9, NOS1, H2AC14, C1QC, MASP1, CHMP1B, AKR1C2, FOSL1, C2, MT1M, WDFY4, CADM1, H3C7, PLEK, MS4A6A, PPP1R1B, LRP11, SIRPA, CA14, DTX1, RAB37, ACP5, ADM, IER3, TGM2, AQP4, PRKAR2B, CXCL14, IRX3, ADAMTS9, STON2, FGF9, FOLR2, MARCHF1, PDE4C, ASB18, PERM1, MPEG1, ACVR1C, SLC25A4, SLC7A10, NCAM1, HHIP, ALDH3A2, HSPH1, ADIPOQ, ABCG1, PGAM2, ARHGAP20, ABCA1, CD4, SCN9A, MLF1, LILRB5, LMCD1, LOXL1, PLIN1, RASL10B, C1QA, PTGFR, MAP6D1, RXRG, ALPL, LONRF3, HBM, MEST, MMD, KCNS3, ADSS1, H1-5, CD209, CTSS, CST7, UBFD1, ACSS1, ITGA2B, TLR6, NBPF3, TRIM9, CHL1, CP, TXNRD1, TRIM14, E2F8, MYH7B, GPAM, ERCC5, SH2D1A, LIPE, ITGB2, PALM
